Paper: PMC11580432
Source: Rummagene, which extracts columns of genes from supplementary tables. Genes are given as human symbols even where the study used another organism, and not in the table's order.

Column: msphere.00216-24.nxml-TABLE_1-Gene
Genes (21): TET2 PTEN CD79B NRAS TP53 KRAS B2M TBL1XR1 NOTCH1 ATM CARD11 CREBBP TNFAIP3 BCL2 PIM1 KMT2D CD79A MYD88 EZH2 EP300 SOCS1

Column: msphere.00216-24.nxml-TABLE_2-Gene; msphere.00216-24-s0004.pdf-0-Unnamed_3
Genes (8): CARD11 KMT2D PTEN TP53 CREBBP NOTCH1 MYD88 KRAS

Column: msphere.00216-24-s0003.pdf-0-Unnamed_0
Genes (5): TBL1XR1 KMT2D NRAS EZH2 KRAS

Column: msphere.00216-24-s0003.pdf-1-EP300
Genes (5): TET2 TNFAIP3 B2M NOTCH1 ATM

Column: msphere.00216-24-s0003.pdf-2-ATM
Genes (8): CD79B BCL2 CD79A MYD88 CREBBP SOCS1 TP53 PIM1
